Paper: PMC6084301
Source: Rummagene, which extracts columns of genes from supplementary tables. Genes are given as human symbols even where the study used another organism, and not in the table's order.

Column: MC-56-2076-s001.doc-2-Symbol
Caption: Supporting Data S1  Click here for additional data file
Genes (15): AKT1, CDKN1C, CLCA2, CP, CSF3, DUSP6, FHIT, KRAS, KRT14, KRT5, NFKB1, RASSF1, STAT1, TERT, TOP2A
